Paper: PMC12176927
Gene lists read by software from the paper's tables and supplementary files (Rummagene). Names were converted to human gene symbols, whatever the organism studied; row order is not kept.

Column: 125_2025_6424_MOESM1_ESM.pdf-1-Gene
Genes (39): APOC3, ARX, CDX2, CHGA, CHGB, CRYBA2, ERO1B, FEV, FFAR1, FFAR2, FOXA2, GAPDH, GATA6, GCG, GCK, IAPP, INS, INSM1, IRX1, IRX2, ISL1, KCNJ11, LMX1A, LMX1B, MAFB, NEUROD1, NEUROG3, NKX2-2, NKX6-1, ONECUT1, ONECUT2, PAX4, PAX6, PCSK1, PCSK2, PDX1, PPY, PTF1A, PTPRN2

Column: 125_2025_6424_MOESM1_ESM.pdf-2-RFX3
Genes (10): RFX6, SCG3, SIX3, SLC18A1, SLC30A8, SOX9, SST, TPH1, TXNIP, UCN3

Column: 125_2025_6424_MOESM1_ESM.pdf-5-Gene_ID
Genes (33): ABCC8, ADGRA1, ARX, ATP2A3, BRINP2, CACNA1A, CNGA3, CRH, CRYBA2, ERICH3, FGF14, GAD2, GCG, GHRL, GJD2, GPR119, IL20RA, INS, IRX1, ISL1, KCNH6, KCNK16, LHFPL4, MAFB, NSG2, PAX6, PERCC1, PSCA, PTPRN, SST, TRPM3, UCN3, VSTM2L

Column: 125_2025_6424_MOESM1_ESM.pdf-6-SEZ6L
Genes (36): AQP10, ASCL1, ASCL2, C11orf87, CFC1, CHST8, FFAR2, FSTL5, GC, GCK, GDAP1L1, GPBAR1, GRIN3A, KCND3, KCNK17, KIF19, LY6H, NECAB2, NEGR1, PCSK1N, PKHD1L1, PTPRN2, RGS6, RYR1, SGCD, SMIM32, SSTR2, ST6GALNAC5, SYT5, THSD4, TMEM130, TMEM196, TNR, UNC13A, UNC5A, USH2A

Column: 125_2025_6424_MOESM1_ESM.pdf-7-CAMK2B
Genes (36): AMER3, ASIC4, BAIAP3, C22orf42, CALY, CDK5R2, CELF3, CHGB, CLDN18, ERO1B, FBXL16, GDPD2, GNAO1, GNG2, GRAMD2A, GRIK1, KCNB1, KCNH3, KCNJ6, LRRC10B, MARCHF4, NEUROD1, PCSK1, PDE2A, PLCXD3, RAB26, RASGRF2, RIMBP2, RUNDC3A, SCG3, SLC7A14, ST18, STUM, SYP, TENM2, VWA5B2

Column: 125_2025_6424_MOESM1_ESM.pdf-8-SPTBN4
Genes (36): ADAM12, ADCY2, AK5, AMPH, ANKS1B, ATCAY, C1QL1, CHGA, CHRNB2, CORO2B, CPLX2, CTNNA2, DISP2, DLL4, DPEP1, ELAVL4, FEV, IRX2, KCNJ5, KCNMA1, MGAM2, NEUROG3, NFASC, NKX2-2, NRXN1, PGM5, POU2F2, RAPGEF4, RUNX1T1, SPOCK3, SVOP, SYT4, TSPAN1, TUNAR, UBE2QL1, UNC80

Column: 125_2025_6424_MOESM1_ESM.pdf-9-SLIT1
Genes (36): ADAMTS2, CACNA1B, CACNA1C, CDHR3, CELA3A, CKMT1B, CNIH2, DDC, DEPP1, DISP3, DUSP26, ELAPOR1, HPSE, INSM1, LGALS12, LINGO2, LMO3, LMX1B, MANEAL, MAP6, MAPK11, MMRN1, MSC, NPY5R, PNMA2, PNPLA7, RAB3C, RAP1GAP2, SEC14L5, SLC5A9, SLC6A4, SLC8A1, SPOCK1, SSTR1, STMN2, SYT7

Column: 125_2025_6424_MOESM1_ESM.pdf-10-RSAD2
Genes (36): ACVR1C, ADAMTS5, AP3B2, C7, CD177, CGA, CNNM1, CPA1, DNAH5, DPP6, DRD2, ENPP1, FAM181B, GALR1, GATM, GFRA3, GIPR, HEPACAM2, HS3ST4, IGSF10, LRRTM1, MAMLD1, NPHS1, NYAP1, PCSK2, PLXNA2, PPP1R1A, RGS9, SCGN, SCN3A, SLC26A3, SLC35G2, SNAP91, TPPP3, TRIM50, UNC79

Column: 125_2025_6424_MOESM1_ESM.pdf-11-PLD5
Genes (36): ASTN1, BAALC, BSN, CDH12, CNTNAP4, CRB2, CTSE, FUT2, GP2, GRIA2, IGFBPL1, KCNK3, KIF5A, LGI2, LRP1B, MAPK8IP2, MLXIPL, MYOCD, MYPN, NEURL1, NOL4, NOVA2, PDZD2, PLPPR1, PRUNE2, PSD, RGS4, SLC25A53, SLC38A3, SMPD3, SNED1, SSTR3, SV2B, TMOD1, XKR7, ZNF506

Column: 125_2025_6424_MOESM1_ESM.pdf-12-RASA4B
Genes (36): ABTB3, ACSL1, ADAMTSL1, ADGRF3, ADORA2A, AMHR2, CADM2, CLMN, CPA4, DIRAS3, FMN2, FRRS1L, GAL, GRHL3, HEYL, KCNH2, KIAA0319, MNX1, NAV3, PRKCG, QPCT, RASA4, RHOH, RIMS2, RTL9, SCG2, SLC25A12, SMIM5, SPAG6, ST8SIA5, STX1A, TACR1, TAGLN3, TEKT2, TUBA4A, VLDLR

Column: 125_2025_6424_MOESM1_ESM.pdf-13-IL32
Genes (36): ATP8A1, CADPS, CAMK1D, CASZ1, CELF4, FAM167A, FNDC11, GABRB3, GFRA1, HTRA1, HYDIN, KCNJ11, KIRREL2, LSAMP, NANOS1, PDE1C, POMC, PPP1R3C, PTF1A, RASGRP1, RASSF6, RDH12, RFX6, RTL1, SLC16A12, SLC2A14, SRRM4, STC2, TM4SF4, TMEM132B, TTBK1, TTLL6, VGF, XKR4, ZDHHC11B, ZFPM2

Column: 125_2025_6424_MOESM1_ESM.pdf-14-TLE6
Genes (35): ACACB, ANGPT2, APC2, C2CD2L, C4A, CARMIL3, CD82, CPA2, ECE1, EGLN3, ELMO1, ERN1, ERP27, GCNT1, GNG4, H2BC21, HSFX2, KCNQ2, KCNV1, LRRC24, MAPRE3, MARCHF8, NBEAL2, OSGIN1, PDK3, PLXNC1, RIMKLA, SCN5A, SMARCA2, SPATA13, STAC, STXBP5L, UBD, WDR17, WNT9A

Column: 125_2025_6424_MOESM1_ESM.pdf-15-PPFIA3
Genes (10): ALDH1A1, B3GALT4, CACNA1I, CKMT1A, CKMT2, GRIK2, MAPK15, SNAP25, SOX1, SPOCK2

Column: 125_2025_6424_MOESM1_ESM.pdf-16-Gene_ID
Genes (19): ALB, ALDOB, APOA4, FGF18, FGG, HMGCS2, HRG, IP6K3, ITIH1, ITIH3, KNG1, LRRK2, MAT1A, RBP2, SERPINA7, SI, SLC22A7, SPP1, TPH1

Column: 125_2025_6424_MOESM1_ESM.pdf-17-UGT2B10
Genes (36): ACSL5, AHSG, AKR1D1, ANGPT1, ANGPTL3, APOC2, APOC3, C20orf204, CALB1, CLDN2, COL25A1, CREB3L3, ECM2, FAM151A, FETUB, FGA, GSTA1, GSTA2, GUCY2C, HPX, HRH2, HSD17B2, ITIH2, KCNJ13, MEP1A, MGAM, MMP1, PIK3C2G, PLG, RFTN2, SLITRK3, SMLR1, TDO2, TF, TMT1A, URAD

Column: 125_2025_6424_MOESM1_ESM.pdf-18-KLB
Genes (36): A2M, AFP, ALDH1L1, APOB, ARHGAP23, CA2, CFTR, COL11A1, CUBN, DPYS, EGF, EGFLAM, FABP1, FGB, FMO1, FMO5, GBA3, GDNF, GPM6A, HOGA1, IYD, L1TD1, LEAP2, LIPC, MAOB, NRGN, PALMD, PCDHA10, PRAP1, PTCHD4, SCHIP1, SERPINA6, SERPINC1, SP8, UGT2B7, XYLB

Column: 125_2025_6424_MOESM1_ESM.pdf-19-METTL7B
Genes (18): ADAMTS12, ADAMTS3, AGT, DGAT2, INPP5D, ITIH4, KLK6, KYNU, NDRG1, PLP1, RBP4, RELN, SLC13A5, SLITRK6, SOAT2, TNFRSF10C, VEPH1, WNT11

Column: 125_2025_6424_MOESM1_ESM.pdf-20-Gene_ID
Genes (12): BHMT, FFAR1, GCG, IAPP, IBSP, INS, LRRC53, PRG4, S100B, SERINC4, SLC30A8, SST

Column: 125_2025_6424_MOESM1_ESM.pdf-21-KCNK16
Genes (36): ABCC8, ANGPTL1, CACNA1E, CDH8, CFI, CNGA3, EGR3, ERO1B, FABP7, FAM181A, FAP, FEZF1, FEZF2, FGF1, FGF17, GAP43, GCK, ISL1, KIRREL3, LHX2, MCHR1, MEGF10, NPTX2, NTNG2, PAX5, PAX6, PLP1, RGS1, SIX6, SLC6A17, SPARCL1, SYT12, TMEM158, TUBB1, WNT8B, ZMYND10

Column: 125_2025_6424_MOESM1_ESM.pdf-22-GABRQ
Genes (37): AMER2, ARX, BTBD17, C6orf118, CALB2, CORIN, CRB1, CRIP2, CYP26C1, DLX1, DOCK10, EGR2, ERICH3, F13A1, GAD2, GPM6B, GRIK4, LMO1, LPL, NEUROG3, NKX6-2, NTN1, PDE1A, PTPRO, PTPRZ1, RTL1, RYR1, SALL3, SCN1A, SHC3, SUCNR1, TPPP3, VCAM1, WDR49, ZIC1, ZIC2, ZIC3

Column: 125_2025_6424_MOESM1_ESM.pdf-23-FOXG1
Genes (37): ADD2, AMTN, APCDD1, CABP7, CBLN1, CCL2, CFAP90, CNIH2, DPP6, EFCC1, EPHA5, GAD1, GALNT17, GRPR, HYDIN, IRX1, ITGA11, KCNA6, KCNK17, LRRTM2, LY6H, MAPK15, MLC1, NSG2, NTRK2, PCDH15, PREX1, SLC17A8, SLC1A2, SLC8A3, SPAG6, TEKT2, THY1, TMEM179, USH2A, VWC2, ZIC5

Column: 125_2025_6424_MOESM1_ESM.pdf-24-APC2
Genes (36): B4GALNT1, CD44, CFAP157, CRB2, CSPG5, CXCR4, DCLK1, ENO4, EVA1C, FGF8, FGFBP3, FOSB, GPM6A, GRIA1, GRM4, IFI44L, IRX2, LEFTY1, LGALS1, LRP8, MEP1B, OTX2, PCSK1N, PDZD4, PNMA8C, RELN, RERG, SEPTIN3, SLC32A1, SLC6A15, SOX1, STK32B, STMN4, TMEM178B, VAX1, ZIC4

Column: 125_2025_6424_MOESM1_ESM.pdf-25-PTGER3
Genes (37): ADAMTS3, ADGRL4, ANKRD63, ARC, CALN1, CCDC74B, CHST8, CLEC18B, DLX5, ECEL1, FEZ1, FIBIN, GABRG3, GFRA3, HAPLN1, HGFAC, ILDR2, KCNN3, KL, LRRIQ1, MAP3K7CL, MTCL3, NFIA, NFIX, NOVA2, NPHS1, PCDHGB1, PDE4B, POSTN, PTCH2, PTX3, RHOJ, SCG5, SPEF1, SULF1, TMEM132B, TMPRSS5

Column: 125_2025_6424_MOESM1_ESM.pdf-26-DMBX1
Genes (36): ADAMTS14, ADGRF5, ARMC3, ATP8A2, CADM3, CCDC184, CCDC81, COL6A3, CSMD2, CSPG4, DCDC1, DCLK2, DKK2, DNAAF3, DNAH6, GNG2, GRIN2B, JAM2, LMO2, NPAS3, OLFM1, PGM5, PLA2G3, PLCXD3, PLPPR4, PLXNB3, PPM1E, PRODH2, PTPRN, RSPO3, SIX3, SYT5, TNC, TRPC4, VEGFC, VGF

Column: 125_2025_6424_MOESM1_ESM.pdf-27-DNAAF1
Genes (36): ADAMTSL1, AK5, ALKAL2, ATP1A2, CCDC74A, CCK, CELF5, CHST7, CLEC11A, CNTNAP3, CYP26A1, DHRS2, DLK1, DLX2, DPYSL5, DYRK3, FGL1, GREM1, HMGCLL1, IGSF9B, KCNMB1, LRRC4, METRN, MLIP, NCALD, NCAM1, NLGN4X, NOG, RGMA, RNF182, THBS2, TMEM130, TMSB15A, TTYH1, ZEB1, ZNF521

Column: 125_2025_6424_MOESM1_ESM.pdf-28-GFAP
Genes (37): ACTG2, ADAM12, ADGRV1, ATOH8, BBOX1, BCL2, BEX1, CACNG8, CALY, CCN3, CDH10, CDO1, COL9A1, CTXN1, DNER, EPHB1, FBXL16, HOPX, KCNQ2, LRRC10B, MAP2, MAPK10, NIM1K, NNAT, PLPPR5, PRR7, PRRX1, RAPGEF4, RPRM, SCN7A, SEMA5B, SHC4, SPOCK3, ST6GAL2, TACR1, TMEM145, ZNF506

Column: 125_2025_6424_MOESM1_ESM.pdf-29-DIRAS2
Genes (37): ADCYAP1R1, ASTN1, BAIAP3, BGN, CCDC160, CFTR, COL8A1, DENND2A, DNAH7, ELAVL4, FGFR1, FRZB, GPC2, HS6ST3, KCNJ11, KISS1R, LOXL2, LRFN2, LRRC4B, MAP6, NUF2, PACRG, PAK3, PIF1, PITPNC1, PNMA2, PNMT, RGS16, RHPN1, RTN1, RUMY2, SOX2, STARD9, SYT11, UBXN10, UNC5A, VIM

Column: 125_2025_6424_MOESM1_ESM.pdf-30-PCDHGC4
Genes (36): AMHR2, ANGPTL4, CCDC181, CHRNA5, COL9A3, CORO1A, CRMP1, ELAVL3, FAM131C, FAM181B, FHL1, FOS, FXYD2, GDAP1L1, GHRL, GLIPR1, HIC1, HSF4, JAM3, KIF5A, KRT4, LDLRAD4, LMO3, MATN2, MDH1B, NLGN3, OIP5, PAPPA, S1PR3, SCG3, SLC35F1, SUGCT, SUSD4, SYNPR, SYT2, TAGLN3

Column: 125_2025_6424_MOESM1_ESM.pdf-31-FBLL1
Genes (36): ADGRB3, ARHGAP33, BMERB1, C8A, CCNA1, CENPW, CHN1, CYP1B1, DPYSL4, DRC7, EFNB3, EGR1, ETV1, GFPT2, GRIN2A, GRM8, IGSF11, KCNMA1, LRRC24, MAPK11, MEX3B, NALCN, NAP1L3, NR2F1, NRXN1, PPIL6, RAB36, RRAD, SLC6A2, ST8SIA2, STMN2, TMEM59L, TRIM9, TSPOAP1, UNC13A, WNT10A

Column: 125_2025_6424_MOESM1_ESM.pdf-32-LHFPL6
Genes (37): ACTA2, ANO4, ATCAY, CADPS, CATSPERH, CCDC78, CENPF, CYTL1, DIRAS3, DPF1, EDN3, EFCAB12, ELAVL2, FAT3, GPR68, HAGHL, HCN1, HS3ST3B1, INA, KCNIP1, LGR5, LHFPL4, MAPK8IP1, NANOS1, NTM, PCDHB15, PLCH2, PNMA8B, RSPH4A, SIX2, SYDE1, SYT4, TMEFF1, TMEM121, TMEM151B, TSNAXIP1, ZCCHC18

Column: 125_2025_6424_MOESM1_ESM.pdf-33-TENM2
Genes (25): CRYAB, EDAR, FAM167A, FJX1, GALNT15, INSYN1, LRRC49, MAPK4, MRC2, NOTCH1, PCDHB5, PCYT1B, PSRC1, REC8, RNF150, SOD3, STMN3, TNR, TPM2, TRIM46, UNC5D, WDR25, WDR97, XKR4, ZNF350

Column: 125_2025_6424_MOESM1_ESM.pdf-34-Gene_ID
Genes (6): ADH4, ALOX15B, CPN2, IL40, MT1H, ZPLD1

Column: 125_2025_6424_MOESM1_ESM.pdf-35-PDZK1IP1
Genes (37): ABCC2, ABI3BP, AGXT2, APELA, ATP6V0A4, C4BPA, CASP5, CD244, CHP2, CPS1, CSF3R, CTSV, GABRG1, KCNE3, KNG1, MAT1A, NPL, ODAPH, ORM1, ORM2, P2RY4, PCP4L1, PRSS36, SAA1, SLC10A1, SLC14A2, SLC38A5, SLC5A8, SLC6A20, SOWAHD, SULT2A1, SUSD2, TBX4, THPO, TNFRSF1B, XKRX, XPNPEP2

Column: 125_2025_6424_MOESM1_ESM.pdf-36-SLC46A3
Genes (37): ABCA10, AIRE, ALX1, AOC1, APOB, APOD, BST2, CASP1, CCR1, CKM, CPA2, CREG2, CSF2RA, CTXND1, DEFB1, DKK4, ERVH48-1, G0S2, IL22RA1, KCNA4, KCNJ12, KCNJ13, LRRC19, LYPD2, MRO, MUC17, P2RX1, PAPPA2, PIGR, PSAPL1, SAA2, SLC15A1, SLC23A1, SLPI, TPH1, TXNIP, WIPF3

Column: 125_2025_6424_MOESM1_ESM.pdf-37-AKR1D1
Genes (37): ACE2, ADH1A, ANPEP, APOA2, ASS1, BATF2, C3, CCRL2, CD3G, CEACAM7, CLDN19, CTSA, FAM3D, GBP2, GPA33, HYAL1, LY75, MBNL3, MFSD2A, MUC3A, MUCL3, MYEOV, NAGS, NOX1, OLR1, P2RY6, PAH, PPP1R3G, PRDM1, RETREG1, RGPD1, RUBCNL, SHBG, SLC27A2, SLC51B, TNFSF10, ZG16

Column: 125_2025_6424_MOESM1_ESM.pdf-38-KCNJ5
Genes (37): ABCG2, ACTN3, C10orf95, C1orf115, CADM2, CD302, CEL, CHST13, COMP, CYP8B1, DUSP9, FAM20A, GGT5, GPAT3, HSD3B1, KBTBD12, KYNU, MOCOS, MRGPRF, MUC13, MYO1A, NCR3LG1, PBLD, RAB42, ROS1, SLC16A10, SLC18A2, SLC23A3, SLC2A2, SLC35G1, SLC7A8, SLCO4C1, STRIP2, SULT1B1, SULT1C2, TIFA, TRPA1

Column: 125_2025_6424_MOESM1_ESM.pdf-39-CYP2W1
Genes (37): ADAMTSL4, ADGRF1, ADGRG7, ALPK1, BNIP5, CA2, CD8B, CDH22, CEBPA, CREB3L3, CYP27A1, CYP51A1, EBI3, EPHX4, FABP1, FUT2, GIPC2, GK, GUCY2C, IHH, IL1R2, IRAG2, ITPKA, KCNS1, LGMN, LTF, MSMO1, MUC12, PIP5K1B, PKD1L2, SLC31A2, SPX, TMEFF2, TMEM220, TPP1, TRPV3, XYLB

Column: 125_2025_6424_MOESM1_ESM.pdf-40-MST1R
Genes (37): ACE, ALDH3B1, ALDH5A1, B3GALT5, CA4, CARD14, CASP10, CDC42EP2, CDX1, CLDN15, CRYBG1, CYP4V2, DHRS11, DLX3, F2, FGA, FLVCR2, GABRB1, GATM, GPLD1, IFIT3, JPH1, KLHL13, LPGAT1, MAB21L3, MGST1, NR1H4, PCDHA10, PRSS1, SMIM31, STEAP2, TMEM144, TMEM38B, TMEM92, TRIM14, TTC22, VDR

Column: 125_2025_6424_MOESM1_ESM.pdf-41-VIPR1
Genes (14): BMP2K, COBLL1, EDA, ERAP2, FGF10, GALNT5, IL2RG, MAF, PCSK5, PRR15, S100P, SGK3, STOM, TFPI
